Paper: PMC6897414
Gene lists read by software from the paper's tables and supplementary files (Rummagene). Names were converted to human gene symbols, whatever the organism studied; row order is not kept.

Column: pone.0225790.s004.docx-0-p_value; pone.0225790.s004.docx-1-p_value; pone.0225790.s004.docx-2-p_value; pone.0225790.s004.docx-3-p_value
Caption: genes using an unpaired t test for the different conditions and groups (intragroup comparisons, **S4 Table**)  Statistical differences given as p values in each experimental group (intragroup comparisons) between results of target gene analysis for P4HA1, COL1A2, COX-2 and IL-6 normalized to a single reference gene and results normalized to the geometric mean of EEF1A1/RPLP0.Statistics: unpaired t-test using GraphPad Prism version 8.0.(DOCX)  Click here for additional data file
Genes (8): EEF1A1, GAPDH, POLR2A, PPIB, RPL22, RPLP0, TBP, YWHAZ
